Paper: PMC11895974
Gene lists read by software from the paper's tables and supplementary files (Rummagene). Names were converted to human gene symbols, whatever the organism studied; row order is not kept.

Column: KJM2-39-337.nxml-TABLE_3-Gene_symbol
Genes (10): NUP133, OAT, PSME4, RASA3, RSRC1, SFMBT2, SLC17A5, SNX13, TTC17, ZFAND4
